Paper: PMC6115452
Source: Rummagene, which extracts columns of genes from supplementary tables. Genes are given as human symbols even where the study used another organism, and not in the table's order.

Column: 41598_2018_Article_31382.nxml--LocID
Caption: rarissimus are real generalists parasitizing on species of different cyprinid genera. An alignment of 99**4**  Uncorrected pairwise genetic distances between individuals of D. folkmanovae collected from Squalius speciesB7CZ1G9A8A9G1G10C4G4
Genes (5): C4A, C6orf47, CD80, PRB3, SEMA4D
